Source: Rummagene, which extracts columns of genes from supplementary tables. Genes are given as human symbols even where the study used another organism, and not in the table's order.

Genes (5): CXCL8, GAPDH, TNFRSF11A, TNFRSF11B, TNFSF11
Column: ECAM2015-215892.pdf-4-Target_gene

Paper: PMC4322667
